Paper: PMC12435678 (part 2 of 2)
Source: Rummagene, which extracts columns of genes from supplementary tables. Genes are given as human symbols even where the study used another organism, and not in the table's order.

Column: pone.0330701.s004.xlsx-Feuil1-Unnamed_2
Genes (838): ABCA4, ABCB1, ABCB9, ABHD2, ACACA, ACBD3, ACOT2, ACOX2, ACP1, ACTL6A, ACTL9, ADAM18, ADAM8, ADAMDEC1, ADHFE1, ADI1, ADORA3, ADSL, ADSS1, AFF3, AGBL2, AGO4, AGPAT4, AHCTF1, AHCYL1, AHSG, AIMP2, AJAP1, AKAP9, AKR1A1, AKR1B1, AKR1C3, AKT1S1, ALAD, ALCAM, ALKBH3, ALPL, AMIGO3, AMN1, AMZ2, ANKAR, ANKRA2, ANKRD17, ANKRD22, ANP32B, ANXA1, ANXA4, ANXA5, APOB, APOBR, APPBP2, AQP3, ARAP3, ARFIP1, ARG2, ARHGAP18, ARHGAP23, ARHGAP6, ARHGDIB, ARHGEF38, ARMCX6, ARPC1B, ARRDC4, ARSG, ARSI, ASB11, ASB6, ASMT, ATF3, ATG2A, ATG7, ATIC, ATP1B1, ATP5PD, ATPAF2, ATXN10, ATXN7L3B, B3GALT1, B3GAT2, B3GNT7, BACH1, BASP1, BAZ2B, BBS1, BCAS4, BCL2, BCR, BDNF, BET1, BEX2, BEX5, BICDL1, BLOC1S3, BLTP1, BMP2, BMP5, BMPR1B, BOLA2B, BRCA2, BRD4, BRINP2, BUD23, C1GALT1, C1QTNF9, C1RL, C2CD2, C2CD5, C5AR1, C7, CAB39L, CACNA1E, CALM3, CAMK2A, CAPN6, CAPNS1, CAPZA2, CASP4, CAST, CAT, CBX6, CBY1, CC2D2A, CCAR2, CCDC146, CCDC28B, CCDC77, CCDC88B, CCPG1, CD101, CD151, CD1A, CD1E, CD200, CD3D, CD3E, CDC25B, CDCA7, CDH8, CDK5RAP1, CDK9, CENPK, CEP126, CEP350, CEP55, CFAP119, CFAP157, CFHR5, CHAF1B, CHRNA10, CHRNA2, CHST1, CHST7, CHSY1, CIRBP, CLDN5, CLEC12A, CLEC19A, CLEC1B, CLEC2D, CLP1, CLUL1, CMYA5, COG2, COL22A1, COL26A1, COL27A1, COL4A1, COQ4, COQ5, COQ8A, CRABP1, CREB3, CREB3L2, CREBBP, CREM, CRIPT, CRISPLD1, CRISPLD2, CSF3, CTDSPL, CTSL, CXCL12, CYB561, CYP39A1, CYP3A4, DACH1, DAGLB, DAW1, DBNDD2, DBNL, DCAF1, DCK, DCTN3, DDOST, DDX19A, DDX24, DDX46, DEDD2, DEFB4A, DENND2C, DENND2D, DENND5A, DEPDC7, DGUOK, DHPS, DLC1, DLG5, DLX1, DMRTC2, DNAH2, DNAH7, DNAJB5, DNAJC6, DNAJC7, DNM3, DOCK7, DPH3, DPH7, DPY19L1, DPY19L2, DPYS, DSC3, DTD1, DUS1L, DUSP21, DYNC1LI1, EAF2, EDNRA, EEF1A1, EEF1G, EHD1, EHD2, EIF2AK3, EIF3B, EIF4EBP1, ELANE, ELF1, ELL2, ELMO1, ELMO2, EMID1, EMILIN2, EMX2, ENDOV, ENTPD1, EPB41L4A, EPB41L5, EPC2, EPDR1, ERBB3, ERCC6L, ERGIC3, EVA1A, EVA1B, EXOC3L4, FAM135A, FAM20A, FAM20C, FANCD2, FAU, FBXO34, FCER1A, FCGR3A, FERMT2, FH, FHAD1, FHL3, FKBP14, FKBP5, FN1, FNDC3B, FNIP2, FOS, FOSB, FOXO3, FOXRED2, FREM1, FRG1, FUOM, FXYD1, FXYD6, FYB1, FZD3, FZD6, GAPT, GATM, GBP4, GBP5, GCSH, GDI1, GDI2, GFI1B, GGNBP2, GGT6, GHRL, GIMAP6, GLG1, GLRX, GLUL, GMCL1, GNA11, GNAQ, GNAS, GNG10, GNG7, GNGT2, GNPTG, GPA33, GPN1, GPR183, GPR87, GPRC5B, GPX3, GRB10, GRIK1, GRK5, GRN, GRWD1, GSE1, GSK3A, GSN, GSTM1, GTF2B, GTF2H5, GULP1, GZMH, HACD2, HADHB, HAGHL, HBB, HCFC2, HDAC5, HDAC9, HDGFL2, HELLS, HERC5, HHIPL1, HIP1, HMCN1, HMGB2, HMGCL, HMGN1, HMGN2, HNF4A, HNRNPL, HPGD, HSD17B2, HSP90AA1, HSPB9, HYAL2, IDH2, IFI27, IFI27L2, IFI6, IFNGR2, IKZF3, IL13RA1, IL17RC, IL1R1, IL2, IL33R, IL6R, INPP5A, IRAK2, IRF2BP2, ITGA9, ITGAD, ITIH1, ITPRID1, JAK2, JAML, JCAD, JMJD1C, JMY, JUN, KATNAL2, KBTBD11, KBTBD2, KBTBD4, KCNB1, KCNC4, KCNIP4, KCNK12, KCTD7, KIAA2013, KIR2DL5A, KIRREL1, KLF4, KLHL31, KLHL36, KLRD1, KLRF1, KRT2, KRTCAP2, LACC1, LAS1L, LBP, LCK, LDB2, LECT2, LEPROTL1, LGALS4, LGI4, LGMN, LHX5, LIFR, LIPK, LMNA, LONRF3, LRRC17, LRRC46, LRRFIP2, LRRIQ3, LSM4, LTBP1, LY96, MAFG, MAGI2, MAN1C1, MAN2A1, MANEA, MARCKS, MAT1A, MCTP2, MDK, ME3, MED13L, MED15, MEGF9, MFAP4, MFF, MGAT4A, MICAL1, MIDEAS, MIDN, MINAR1, MLXIP, MMP16, MMRN2, MRPL11, MRPL49, MRPL9, MRPS15, MRPS25, MS4A1, MSH2, MT2A, MTMR7, MUC16, MYADM, MYBPC2, MYH14, MYLIP, MYO7B, NBL1, NCAM2, NCOR2, NDUFS2, NEGR1, NEMP2, NEXMIF, NFE2L2, NFKBIL1, NKAPL, NMB, NOAZFP, NOTCH1, NOTCH2, NPVF, NPY5R, NR1I2, NRCAM, NRP2, NT5C3A, NTNG1, NUDT12, NUFIP1, NUMA1, NUMB, NUP155, NUP210, NUP214, NUP62CL, NUPR1, NXNL2, OAS1, OGFRL1, OPLAH, OR12D3, OR2AG1, OR2J3, OR2M5, OR2Y1, OR51A7, OR5L2, OSBP2, OSBPL6, OSMR, OSTN, OTX2, PACRG, PACRGL, PADI4, PAG1, PAK6, PAM, PARD6B, PARP14, PBXIP1, PCDH10, PCDHGA6, PCK1, PCYT1A, PDE2A, PDE5A, PDE6A, PDGFB, PDGFRB, PDIA5, PEBP1, PEX19, PEX2, PFDN4, PGAM1, PGBD1, PGLYRP1, PGRMC1, PHB1, PHLDB2, PI15, PI3, PIEZO1, PINK1, PIR, PITHD1, PITRM1, PLA2G10, PLA2G2C, PLA2G4A, PLAUR, PLCB3, PLCG1, PLCXD3, PLK2, PLSCR3, PLSCR5, PNKD, POLR1D, POLR2E, PPFIBP1, PPIC, PPP1R12A, PPP1R8, PRDM1, PRKAG1, PRL, PRNP, PRODH, PROK2, PRRG1, PRRG4, PRSS22, PSD3, PSMC5, PTDSS2, PTGER2, PTGIS, PTGR1, PTK2B, PTPN18, PTPRZ1, PUM1, PWP2, PYGL, QDPR, R3HDM1, RAB11FIP5, RAB24, RAB31, RAB3B, RAD17, RANBP1, RARA, RBM4, RBM47, RCOR1, RDH12, REST, RETN, RGL1, RGS2, RGS6, RHAG, RHBDL2, RHOH, RHOJ, RIDA, RIMBP2, RLBP1, RNASEH2B, RNF112, RNF141, RNF145, RNF150, RNF166, RNF43, ROPN1, ROR1, RP2, RPGR, RPL15, RPL4, RPLP0, RPS10, RRH, RSPH3, RUSC1, RYR2, S1PR1, SACK1C, SAMD9, SARAF, SAT1, SAV1, SCD5, SCN2A, SCNM1, SDAD1, SDCBP, SEC24D, SELPLG, SERPINB6, SERPINE1, SET, SEZ6L2, SF3B6, SFTPB, SFXN2, SH2D1B, SH3BP2, SH3BP4, SH3GL3, SH3RF1, SHROOM2, SIN3A, SIRPB1, SIRT5, SKAP2, SLC12A8, SLC16A12, SLC1A6, SLC25A33, SLC34A1, SLC35F1, SLC35F3, SLC35G1, SLC36A1, SLC39A11, SLC45A3, SLC46A1, SLC46A3, SLC60A1, SLC6A9, SLC7A3, SLC8A1, SLC9A4, SLITRK3, SLMAP, SMAD4, SMARCC2, SMPD3, SNAP23, SNRPN, SNTA1, SNW1, SOAT1, SORCS1, SORL1, SOX15, SOX5, SP2, SP3, SPARC, SPATA2, SPCS2, SPECC1L, SPIN2B, SPIRE1, SPPL2C, SRGN, SRPK2, SRPRA, SRPX2, SSB, SSH2, ST14, ST3GAL6, ST7L, STAM2, STEAP4, STK11IP, STK38L, STMN2, STMP1, STRA8, STRN4, STX2, STX3, STX6, SUZ12, SVIL, SYN1, SZT2, TAB2, TAC3, TAF1C, TAF9, TANC2, TAPT1, TARM1, TARS1, TARS3, TBC1D12, TCEAL1, TCHHL1, TDRD9, TEC, TEDDM1, TEKT5, TEX36, TF, TFAM, TFDP2, TGS1, THRA, THSD7B, TIGD4, TLE3, TLN1, TLR5, TM2D3, TM7SF2, TM9SF1, TMCC1, TMEM106B, TMEM109, TMEM143, TMEM158, TMEM176A, TMEM223, TMEM233, TMEM62, TMEM70, TMPRSS4, TNIP1, TNNT3, TOLLIP, TOM1L2, TOP1, TOX3, TPD52, TPX2, TRA, TRIM26, TRIM45, TRIM5, TRIM65, TRIM72, TRIM9, TRUB1, TSC22D2, TSHZ1, TSPAN12, TSTD2, TTI1, TTPA, TTYH2, TUBA1A, TUBG2, TXNDC12, UAP1, UBASH3A, UBB, UBE2U, UBTF, UCMA, UGP2, UGT8, UNC5A, UROS, USP32, USP49, UTP6, VPS35, VPS4A, VSIG4, VSTM1, WAC, WBP4, WDFY3, WDHD1, WDR18, WDR27, WDR31, WDR73, WDR75, WDR86, WHAMM, WNT11, WNT5B, WNT7A, WSB2, WSCD1, WWC1, XPNPEP3, XPO6, XRCC3, YBX3, YIPF6, ZBTB10, ZBTB40, ZC3H13, ZDHHC16, ZFAND5, ZFYVE16, ZFYVE9, ZMYND8, ZNF219, ZNF226, ZNF3, ZNF322, ZNF423, ZNF543, ZNF710, ZNF75D, ZNF775, ZSCAN2, ZWINT

Column: pone.0330701.s005.xlsx-Feuil1-Unnamed_2; pone.0330701.s005.xlsx-Feuil6-Unnamed_3; pone.0330701.s005.xlsx-Feuil6-Unnamed_6
Genes (29): ALPL, ASMT, CD200, CHST1, CRABP1, DCK, DLC1, DNAJC7, ELMO1, FERMT2, FN1, FNDC3B, GLUL, GRB10, HHIPL1, IFI27L2, KIAA2013, LMNA, MLXIP, MYADM, MYH14, PBXIP1, PCDHGA6, PTGR1, SCD5, SOX5, TAF1C, TRA, WWC1

Column: pone.0330701.s005.xlsx-Feuil6-Unnamed_0
Genes (28): ALPL, ASMT, CD200, CHST1, CRABP1, DCK, DLC1, DNAJC7, ELMO1, FERMT2, FN1, FNDC3B, GLUL, GRB10, HHIPL1, IFI27L2, KIAA2013, LMNA, MLXIP, MYADM, MYH14, PBXIP1, PCDHGA6, PTGR1, SCD5, SOX5, TAF1C, TRA

Column: pone.0330701.s010.xlsx-Feuil1-Holstein-Friesian_heifers
Genes (366): ABCA7, ACTB, ADAM12, ADD1, ADD3, AGT, AHR, AICDA, AK1, AKAP10, AKIP1, AKT1, ANGPT1, ANGPT2, ANLN, APC, APH1B, APOE, ARNT, ATP7A, ATP8A2, BCDIN3D, BCL11B, BHLHE40, BIRC5, BRD4, BTK, C1QL4, CA2, CAMKK1, CAV3, CBFA2T3, CCN5, CD38, CD80, CDK19, CDKN2A, CDX1, CDX2, CEBPA, CEBPB, CEP290, CHD7, CHEK2, CIP2A, CLDN16, CLDN6, CLDN7, CLEC1B, CLEC7A, CNGA3, COL4A3, COL5A1, COLQ, COPS2, COPS4, COPS5, COX7A2, CPE, CREBBP, CRH, CRIPTO, CSF3, CSGALNACT1, CTDSPL, CTLA4, CTNNB1, CTSB, CTSG, CUX1, CYB561A3, CYP1A1, CYP1A2, CYP1B1, CYP27B1, CYP4F2, DBX1, DDB2, DDX25, DLL4, DMRT1, DNMT3A, DSC2, DSCAM, DSCAML1, DVL3, EDN1, EEF1A2, EFHD2, EGF, EGR2, EHF, EIF4A1, ELF4, ELL2, EP300, ERBB2, ERG, ESR1, ESR2, ETV4, EZR, F2, F3, FGF9, FHOD1, FLT3, FOS, FOXA1, FOXA2, FOXC1, FOXP2, FUT8, GABRA2, GALNT6, GATA6, GCM2, GFAP, GLI1, GNA15, GNAQ, GSR, GSX1, HAND1, HDAC1, HDAC2, HDAC9, HEY2, HGF, HMGB2, HMOX1, HNRNPD, HOXB1, HOXB4, HOXB9, HOXC8, HRAS, HSF1, HSPA5, HTR2B, HTT, ICMT, ID4, IFNG, IGF1, IGFBP3, IKZF1, IKZF3, IL10, IL10RA, IL13, IL19, IL1A, IL1B, IL2, IL23R, IL4R, IL5, ING1, INHA, IPO5, IRF4, IRF8, ITGAL, ITGB1, JAG1, JAK2, KCNAB1, KCNAB2, KCNE3, KDM1A, KDM3B, KITLG, KLK1, KMT2D, KRAS, LAMB2, LAS1L, LATS1, LATS2, LEF1, LEP, LGR4, LIPE, LMNA, MAF, MAML1, MANF, MAP3K3, MATN1, MATN3, MAX, MDC1, MED1, MED15, MED17, MEF2D, MEN1, MERTK, METTL8, MIF, MKX, MRTFB, MYBL2, MYC, MYOC, MYOD1, MYRF, MYT1, MYZAP, NACC1, NCKAP1, NCOA3, NCOR2, NCSTN, NDRG2, NEB, NFE2L2, NFKB1, NFKBIA, NKX2-1, NKX2-5, NKX3-1, NOP2, NOS2, NOTCH1, NOTCH2, NPFF, NR0B1, NR1I2, NR2F2, NR3C1, NR3C2, NRIP1, NTHL1, NUPR1, NYX, OGA, PARP1, PARVA, PBX1, PBX2, PCDH9, PCSK1, PDGFA, PFKFB4, PHC2, PHF8, PI16, PIBF1, PLAGL1, PLIN3, PLN, PLPP3, POU2F2, PPARA, PPARG, PPP1CB, PPP3CB, PRG2, PRIMA1, PRKAA1, PRKAA2, PSMB4, PSMB7, PSMD8, PTEN, PTGER1, PTGES, PTP4A1, PTPN11, PTPRM, PUS1, RAC1, RAF1, RALY, RARA, RBP4, RCE1, RELA, RGS5, RLN1, RNF43, ROCK2, RPS29, RPS6KB1, RSPO1, RUNX1, S100A8, S100A9, SALL2, SATB2, SECISBP2, SELENOS, SEPHS1, SERPINA1, SERPINB2, SERPINF1, SFTPD, SGPL1, SIRT3, SKI, SLC27A1, SMARCA4, SMARCA5, SOD1, SOX2, SOX5, SOX9, SP1, SP3, SP4, SPDEF, SREBF1, SRF, STAT1, STAT3, STAT5B, STEAP1, STEAP2, STING1, SUV39H2, TAF4, TAS1R2, TBXAS1, TCF3, TCF4, TCF7, TEAD1, TEAD3, TEAD4, TET3, TFB1M, TGFA, TGFB1, TGFB2, TGFBR1, THBS4, THOC1, THRAP3, TIGIT, TNF, TNNT2, TOLLIP, TOPBP1, TP53, TRAK2, TREM1, TRIB1, TRIB2, TRIM16, TSSK3, TWIST1, TXNRD1, UCN2, UPF2, USF2, USP37, USP47, VCAN, VEGFA, YWHAG, YY1, ZNF366, ZNF367, ZNF667

Column: pone.0330701.s011.xlsx-Feuil1-Holstein-Friesian_heifers
Genes (570): ABCA7, ACE2, ACKR1, ACTN4, ADCY3, ADIPOQ, ADIPOR1, ADRB2, ADRM1, AGO3, AGO4, AGT, AHI1, AHR, AKIP1, ALG2, ANGPT2, ANLN, ANPEP, ANXA7, AP2A2, APBA1, APC, APH1B, APOE, APP, AR, ARNT, ASXL1, ASXL2, ATF3, ATF4, ATG7, ATIC, ATP1A2, ATP8A2, AURKB, BAG6, BANP, BATF2, BAX, BCDIN3D, BCL2, BCL6, BDNF, BGN, BID, BIRC6, BLVRA, BMI1, BMPR1A, BORCS8-MEF2B, BPIFB1, BRCA2, BRD2, BTG1, C1QA, C5, CALCA, CALML3, CAMP, CARHSP1, CAV1, CCL1, CCL5, CCN5, CCNL2, CCNQ, CD28, CD38, CD3E, CD40, CD40LG, CDC42, CDK1, CDK10, CDK19, CDK5R1, CDKN1B, CDKN2A, CDX2, CEBPA, CEBPB, CERS2, CHUK, CIDEC, CKLF, CLEC10A, CLTRN, CLU, COL18A1, COL3A1, COL6A3, CPEB3, CREB1, CREBBP, CREBZF, CRTAP, CSF1, CSF1R, CSF2, CSF3, CSNK1E, CTNNB1, CTSG, CUX2, CXCL12, CYBA, CYLD, CYP1A1, CYP27A1, CYP27B1, CYP2E1, CYP51A1, DCN, DDB2, DDX25, DICER1, DKK1, DLST, DNAAF6, DPH5, DRD2, DUSP1, DYNLRB1, EEF1A2, EGFR, EGLN3, EGR1, EGR2, EGR3, EHMT1, EIF4E, EIF4G2, ELANE, ELOVL3, EPHB1, EPO, EPSTI1, ERBB2, ERC1, ERRFI1, ESR1, ESR2, ESRP1, ESRRG, ETS2, F2, FAM168A, FANK1, FAS, FBN2, FBXL20, FBXW7, FCGR1A, FDFT1, FFAR3, FGF1, FGF2, FGF21, FKBP4, FLCN, FLT3, FMO3, FOLR1, FOS, FOSB, FOSL1, FOXC1, FOXG1, FOXO1, FOXO3, FOXO4, FOXP3, FRAT1, FUBP3, GABBR2, GABPB1, GATA3, GCG, GDF10, GDF15, GDF2, GFI1, GK, GLCCI1, GLDN, GLI1, GNA14, GNAQ, GNAS, GPER1, GPR34, GRIN3A, GRK2, GSK3A, GSK3B, HAVCR1, HBEGF, HDAC1, HDAC5, HDAC6, HECW1, HERC5, HES6, HGF, HIF1A, HLTF, HMGA1, HMGN1, HNF1A, HNF4A, HRAS, HSPA5, HTT, HUS1, HYDIN, IDH1, IFI6, IFNAR1, IFNG, IGF1, IGF1R, IHH, IKBKB, IKBKE, IKBKG, IL10, IL10RA, IL13, IL15, IL1A, IL1B, IL2, IL33, IL4, IL5, IL6, IL6ST, ING2, INHA, INS, INSIG1, IRF1, IRF8, ISL1, ITK, ITPR3, JAK1, JMY, JUN, KAT2A, KDM1A, KIRREL1, KIT, KITLG, KLF10, KLF12, KLF15, KLF2, KLF3, KLF4, KLHL2, KLHL21, KLHL40, KRAS, L2HGDH, LBP, LCN2, LDB1, LEPR, LGR4, LIPE, LLGL2, LMO2, LTBP1, LY6E, LYN, MACROD1, MAFF, MAGI2, MAP2K5, MAP3K14, MAP3K5, MAPK1, MAPK14, MAPK15, MAPK3, MAPK7, MAPK8, MAPK9, MAZ, MCL1, MED13, MED6, MEF2A, MEX3A, MFAP4, MFN2, MFSD2A, MID2, MIF, MITF, MKNK2, MLST8, MLXIP, MMP1, MMP12, MMP2, MN1, MRTFB, MST1, MT3, MTM1, MTOR, MYB, MYC, MYCN, MYF6, MYLIP, MYRF, MYT1, N4BP2L2, NANOG, NCAM1, NCOA2, NCOR1, NCSTN, NDRG1, NEDD9, NEIL2, NEU1, NEURL1, NFIB, NFIX, NFKBIA, NFYA, NGF, NGFR, NGLY1, NKX2-1, NMB, NOP2, NOS2, NOTCH1, NPFF, NPHS2, NR0B2, NR1H2, NR1I2, NR3C1, NR4A1, NR4A3, NRAS, NRCAM, NRF1, NSD2, NSF, NSUN6, NUPR1, OGA, OSBPL8, OSM, PBK, PBX1, PCDH11Y, PCDH9, PCYT2, PDE3B, PDGFB, PDGFRB, PDX1, PEG3, PELP1, PFKFB2, PGR, PHLPP1, PIAS4, PIK3CA, PIK3CG, PIN4, PINK1, PKM, PLAUR, PLCG1, PLG, PLIN3, PLPP3, PON2, POU4F1, POU5F1, PPARA, PPARGC1A, PPARGC1B, PPBP, PRCC, PRIMA1, PRKAA1, PRKAA2, PRKAR1A, PRKCA, PRKCB, PRKCD, PRKCZ, PRMT5, PRNP, PROM1, PRR7, PSMB2, PSMC5, PSMD14, PSMD4, PTEN, PTH, PTP4A1, PTPN11, PTPN6, PTPRM, PTTG1IP, RACK1, RAF1, RARRES1, RCOR1, RELA, REST, RFX1, RFX2, RGS1, RGS5, RING1, RNF11, RNF144B, RNF43, RNF7, ROR1, RPL10, RPL22, RPS29, RPS3, RPS6KB1, RUNX1, RUNX2, SALL2, SATB1, SDF4, SEC23B, SEMA7A, SERPINB2, SERPINF1, SETDB1, SFRP1, SHC1, SIRT1, SIRT6, SLC22A5, SLC39A13, SLC39A9, SMAD3, SMAD4, SMAD7, SMARCA4, SMARCB1, SMURF1, SMURF2, SOCS1, SOCS3, SOD1, SOX2, SOX4, SOX9, SP1, SP4, SPARC, SPHK1, SPI1, SPP1, SPTBN1, SQSTM1, SREBF1, SRF, SRSF10, SRSF6, SS18, ST6GALNAC2, STAT1, STAT3, STAT5B, STIP1, STK11, STK16, STK4, STRAP, SV2A, TAB1, TAC1, TAL1, TBX6, TCF3, TCF4, TCF7L2, TCL1A, TCOF1, TEAD4, TERF2IP, TERT, TET2, TFRC, TGFB1, TGFB2, TGFB3, TGFBI, TGFBR1, TGFBR2, TGFBR3, THOC1, TIMP3, TNF, TNFRSF10A, TNFRSF13B, TNFSF10, TNFSF11, TNFSF12, TNFSF13B, TNK1, TOB1, TP53, TP63, TP73, TRIM13, TRIM25, TRIM32, TRIM36, TRIM5, TRIM50, TRIM66, TRIM67, TRIM9, TSHB, TTC5, TTF1, TTL, TUG1, TUSC2, TXNRD1, UIMC1, UPF2, USF1, USP11, USP22, VANGL1, VCAN, VCP, VEGFA, VLDLR, WDTC1, WLS, WNT1, WNT5A, WT1, WWTR1, YARS1, ZBED6, ZBTB10, ZBTB33, ZC3H14, ZFYVE16, ZMAT3, ZNF346, ZNF451, ZNF667

Column: pone.0330701.s012.xlsx-Feuil1-Holstein-Friesian_heifers
Genes (715): ABCC1, ACVR1B, ACVR1C, ADA, ADAM10, ADAM17, ADORA2B, ADRA1D, ADRB2, AGT, AGTR1, AHR, AKAP13, AKT1, ALCAM, ALDH1A1, ALG2, ALKBH5, ALOX15, ANKS1A, APC, APEX1, APOE, APP, ARHGDIG, ARHGEF17, ARHGEF28, ARHGEF7, ARRB2, ATF1, ATF2, ATF4, ATF6, ATP7A, ATP8A2, B4GALNT1, B4GALT5, BACH2, BAG1, BAG6, BATF2, BCL3, BCL6, BDNF, BHLHA15, BHLHE40, BIRC3, BLVRA, BMP10, BMP2, BNIP3L, BOLL, BORCS8-MEF2B, BRCA1, BRCC3, BRD2, BSG, BTRC, C5, C5AR1, CACYBP, CAMK4, CARD9, CARHSP1, CARM1, CARMIL2, CBL, CCK, CCL2, CCL5, CCN2, CCN5, CCND1, CD101, CD160, CD1D, CD200R1L, CD28, CD300LB, CD36, CD38, CD40, CD40LG, CD5, CD59, CDC42, CDK12, CDK19, CDK2, CDK8, CDKN1A, CDKN2A, CDKN2B, CEACAM1, CEBPA, CEBPB, CERK, CFLAR, CHRM1, CHUK, CIP2A, CISH, CITED2, CLDN7, CLNK, COL18A1, COMMD5, COMMD9, COPS5, CPB1, CPE, CRBN, CREB1, CREBBP, CREM, CRH, CRTAP, CRY1, CRY2, CSF1, CSF2, CSF2RA, CSF2RB, CSF3, CSHL1, CSK, CTNNB1, CTSG, CYCS, CYLD, CYP27B1, CYP51A1, CYSLTR1, DACH1, DAXX, DDX25, DEF6, DGCR8, DMPK, DNMT3B, DRD1, DRD2, DSCAM, DUSP1, DUSP3, DUSP4, DUSP6, DYNLRB1, DYNLT3, ECSCR, EDN1, EFHD2, EGFR, EGR2, EHD4, EIF2AK2, EIF2AK3, EIF2AK4, EIF3H, ELANE, ELF1, ELK3, ELL2, EOMES, EP300, EPAS1, EPCAM, EPGN, EPHB1, EPHB2, EPN3, EPO, ERBB2, ERG, ERN1, ESR1, ESR2, ETS2, ETV5, EZH2, EZR, F2, F7, FANK1, FAS, FBXO25, FBXO32, FGF1, FGF14, FGF21, FGF4, FGF5, FGFR1, FGFR4, FKBP10, FLI1, FLT1, FN1, FOS, FOSB, FOSL1, FOXA1, FOXG1, FOXK2, FOXL2, FOXO1, FOXO3, FOXO4, FOXP1, FOXP3, FRAT1, FUT7, GAB2, GABRG2, GAD1, GADD45A, GADD45G, GAL, GAST, GATA1, GATA3, GCLC, GCLM, GCNT1, GDF10, GFI1, GH1, GHRL, GIP, GLI1, GLMN, GNAQ, GNAS, GNB1, GNB2, GNRH1, GNRH2, GPAT4, GPER1, GPHA2, GPHB5, GRAP, GRHL2, GRK2, GRP, GSN, GSR, H2AZ1, HAND1, HAVCR1, HDAC1, HDAC4, HDAC6, HDAC9, HGF, HGS, HIVEP3, HLTF, HNF4A, HOMER3, HOXA9, HRAS, HSPG2, HTT, HVCN1, ICAM1, ID3, IFNB1, IFNG, IGFBP3, IKBKB, IKZF1, IL10, IL10RA, IL13, IL15, IL17A, IL17B, IL17C, IL17RB, IL1A, IL1B, IL1RN, IL2, IL2RA, IL2RB, IL2RG, IL3, IL33, IL4, IL5, IL6, IL6ST, ILF3, ING2, INHA, INS, INSIG1, INSR, IPMK, IPO9, IRF2, IRF2BP1, IRF2BP2, IRF4, IRF8, IRS2, ITGA3, ITGA5, ITGAL, ITGAV, ITGB1, ITGB3, ITPR1, ITPR3, JAG2, JPH2, JUN, JUNB, JUP, KCNE3, KCNIP2, KCNIP3, KDM1A, KIDINS220, KIFAP3, KL, KLF10, KLF11, KLF2, KLF4, KLF5, KRAS, KRIT1, KRT19, LAMA2, LCK, LEF1, LEP, LEPR, LHX1, LILRB1, LIME1, LIPE, LMNA, LNX2, LRIG1, MAFB, MAP2K4, MAP2K5, MAP2K7, MAP3K1, MAP3K3, MAP3K7, MAP3K8, MAP4K1, MAPK1, MAPK10, MAPK3, MAPK7, MAPK8, MAPK8IP2, MAPK9, MAPT, MBIP, MCAT, MDM2, MEF2C, MEF2D, MEIS1, MEMO1, METAP2, MFAP4, MFAP5, MICU1, MIF, MITF, MLANA, MLX, MLXIP, MMP1, MSC, MSGN1, MTTP, MVP, MYB, MYC, MYCBP2, MYCL, MYL2, MYO1C, NANOS2, NAP1L1, NAPA, NAV3, NCK1, NCOA2, NCOR2, NCSTN, NDRG1, NEU2, NEUROG3, NFASC, NFATC1, NFATC3, NFE2L2, NFKB1, NFKBIA, NFYA, NGFR, NKX3-1, NLRP12, NMB, NONO, NOSIP, NOTCH1, NPS, NPVF, NPY, NR0B2, NR1D1, NR1H4, NR1I2, NR1I3, NR3C1, NR3C2, NR5A2, NRDC, NRG1, NSD2, NTF4, NTSR2, NUMBL, NUP107, NUPR1, OGA, OMG, OSBPL8, OSCAR, OSM, OSMR, OSTM1, OTUD6A, OXT, P2RY2, PABPC4, PAF1, PARL, PARP1, PAX3, PCDH9, PCYT1A, PDCD1, PDE6B, PDGFB, PDIA3, PDPK1, PEA15, PEBP1, PFKFB3, PGF, PGR, PIK3CA, PIK3CD, PIK3IP1, PIK3R1, PIKFYVE, PIM1, PLA2G2A, PLA2G2E, PLA2G6, PLAG1, PLAT, PLAUR, PLIN3, PLP1, PMP22, POFUT1, POLR1G, POU2F2, POU4F3, PPARA, PPARG, PPBP, PPP1R1B, PPP2CA, PPP2R5C, PPY, PRAME, PRCC, PRDM1, PRDM16, PRKAA1, PRKAA2, PRKAG3, PRKAR1A, PRKCA, PRKCB, PRKCD, PRKCE, PRKCZ, PRKG1, PRL, PRMT1, PRNP, PROK2, PRR7, PSMB2, PTEN, PTGS2, PTH, PTHLH, PTK2B, PTPN22, PTPN3, PTPN4, PTPN7, PTPRR, RAB11FIP3, RAB1B, RAB5B, RAC1, RAF1, RAMP3, RANBP9, RARA, RARG, RARRES1, RASSF1, RAX, RB1, RBPJ, RCAN1, RCAN2, RCOR1, REL, RELA, RET, RETN, RGN, RGS2, RHOC, RIC8A, RIF1, RING1, RIT1, RNF11, RNF112, RNF43, RNF7, RORC, RPS29, RPS6KA3, RPS6KA4, RPTOR, RUNX2, RXRA, RYR3, S100A3, S100B, S1PR2, S1PR3, SAFB, SAFB2, SBDS, SCD, SCN7A, SECISBP2, SELE, SEM1, SEPHS1, SFTPA1, SH2D3C, SH3BP2, SH3KBP1, SHB, SHC1, SLC1A2, SLC25A10, SLC4A2, SMAD2, SMAD4, SMAD6, SMARCA4, SMARCA5, SMARCB1, SMARCE1, SMO, SNAI1, SNCA, SOAT1, SOCS1, SOCS3, SOD1, SOX10, SOX17, SOX2, SOX9, SP1, SP110, SP2, SP3, SPACA6, SPARC, SPHK1, SPIB, SPP1, SRD5A2, SREBF1, SRF, SRSF1, SRSF3, SSTR2, STAT1, STAT3, STAT4, STAT5A, STK11, STK17B, STK40, STRAP, SYCP3, TAB1, TAC1, TAL1, TAX1BP3, TBX21, TCF3, TCF4, TCF7, TCF7L1, TCF7L2, TEC, TENM1, TET2, TFAP2A, TFAP2D, TFRC, TGFA, TGFB1, TGFB1I1, TGFB3, TGFBR2, TGFBR3, TGM2, TH, THPO, THRB, THRSP, TIMP3, TLE1, TLN2, TLR2, TLR3, TLR5, TLR9, TNF, TNFRSF25, TNFRSF4, TNFSF11, TNFSF8, TNNC1, TP53, TP73, TPD52, TRA, TRAF6, TRB, TREM1, TRIB1, TRIM24, TSC1, TSC2, TWIST1, TXNRD1, TYR, TYROBP, UBE2I, UBE2V1, UCN2, UCP1, UNC119, USF1, USF2, USP2, USP29, USP37, USP8, UTS2, UXT, VANGL1, VAV1, VAV2, VEGFA, VLDLR, VNN1, VPS26B, VSIG4, VTN, WAS, WDTC1, WNT3A, WT1, XBP1, XPA, YBX1, YBX3, ZBTB10, ZEB1, ZEB2, ZFHX3, ZFP36, ZFYVE16, ZMIZ1, ZNF106

Column: pone.0330701.s013.xlsx-Feuil1-Holstein-Friesian_heifers; pone.0330701.s013.xlsx-Feuil1-Unnamed_9; pone.0330701.s013.xlsx-Feuil1-Unnamed_19
Genes (77): AGT, AHR, APC, APOE, ATP8A2, CCN5, CD38, CDK19, CDKN2A, CEBPA, CEBPB, CREBBP, CSF3, CTNNB1, CTSG, CYP27B1, DDX25, EGR2, ERBB2, ESR1, ESR2, F2, FOS, GLI1, GNAQ, HDAC1, HGF, HRAS, HTT, IFNG, IL10, IL10RA, IL13, IL1A, IL1B, IL2, IL5, INHA, IRF8, KDM1A, KRAS, LIPE, MIF, MYC, NCSTN, NFKBIA, NOTCH1, NR1I2, NR3C1, NUPR1, OGA, PCDH9, PLIN3, PPARA, PRKAA1, PRKAA2, PTEN, RAF1, RELA, RNF43, RPS29, SMARCA4, SOD1, SOX2, SOX9, SP1, SREBF1, SRF, STAT1, STAT3, TCF3, TCF4, TGFB1, TNF, TP53, TXNRD1, VEGFA
